Paper: PMC10298883
Source: Rummagene, which extracts columns of genes from supplementary tables. Genes are given as human symbols even where the study used another organism, and not in the table's order.

Column: ijms-24-10190.pdf-1-Unnamed_0
Genes (8): BNIP5, C11orf52, C14orf119, C1orf53, C5orf46, C6orf132, PGCKA1, PIERCE1

Column: ijms-24-10190.pdf-3-C2orf88
Genes (8): AKAP19, C10orf67, C11orf65, C16orf90, C6orf132, C8orf48, DNAAF8, SEPTIN4

Column: ijms-24-10190.pdf-3-FBXW8
Genes (10): ADRM1, BCL2L1, CALM3, EZR, GPR161, MEIS2, NDFIP2, OPTN, PRKACA, RNF123
